Gene lists read by software from the paper's tables and supplementary files (Rummagene). Names were converted to human gene symbols, whatever the organism studied; row order is not kept.

Genes (1391): AACS, AAK1, ABAT, ABCB8, ABCB9, ABCD3, ABCE1, ABHD12, ACAA2, ACADL, ACADM, ACADS, ACADVL, ACAT1, ACAT2, ACLY, ACO1, ACO2, ACOT7, ACP1, ACSL1, ACSL6, ACSS2, ACTA1, ACTA2, ACTB, ACTBL2, ACTC1, ACTG1, ACTG2, ACTN1, ACTN3, ACTN4, ACTR1A, ACTR1B, ACTR2, ACTR3, ACYP1, ADAM10, ADAM22, ADAM23, ADD1, ADD2, ADD3, ADH1A, ADH5, ADSL, AGK, AGPAT4, AGPS, AHCY, AHCYL2, AHSA1, AHSG, AIFM1, AK1, AK2, AK3, AKAP12, AKR1A1, AKR1B1, ALAD, ALB, ALCAM, ALDH1A1, ALDH2, ALDH3A2, ALDH3B1, ALDH3B2, ALDH5A1, ALDH6A1, ALDH7A1, ALDH9A1, ALDOA, ALDOC, ALG2, AMPH, ANLN, ANP32A, ANP32B, ANPEP, ANXA1, ANXA11, ANXA2, ANXA3, ANXA5, ANXA6, ANXA7, AOC3, AP1B1, AP2A1, AP2A2, AP2B1, AP2M1, AP2S1, APEX1, APOA1, APOA4, APOD, APOE, APOH, APOO, APOOL, APPL1, ARCN1, ARF1, ARF3, ARF4, ARF5, ARF6, ARHGAP1, ARHGDIA, ARHGDIB, ARL1, ARL3, ARL6IP5, ARL8A, ARL8B, ARPC1B, ARPC2, ARPC3, ARPC4, ARPC5, ART3, ASAH1, ASAP2, ASL, ASPA, ASPN, ASS1, ATL3, ATP12A, ATP1A1, ATP1A2, ATP1A3, ATP1A4, ATP1B1, ATP1B2, ATP1B3, ATP2A1, ATP2A2, ATP2B1, ATP2B2, ATP2B3, ATP2B4, ATP4A, ATP5F1A, ATP5F1B, ATP5F1C, ATP5F1D, ATP5F1E, ATP5ME, ATP5MF, ATP5MG, ATP5MK, ATP5PB, ATP5PD, ATP5PF, ATP5PO, ATP6V0A1, ATP6V0C, ATP6V1A, ATP6V1B2, ATP6V1C1, ATP6V1D, ATP6V1E1, ATP6V1G1, ATP6V1G2, ATP6V1H, ATP8A1, AUH, AVIL, BAG5, BASP1, BAX, BCAM, BCAP31, BCAS1, BCAT1, BDH1, BGN, BIN1, BLVRB, BPHL, BROX, BSG, BZW1, C1QBP, C3, CA14, CA2, CA3, CAB39, CAB39L, CACYBP, CADM2, CADM3, CADM4, CALB1, CALB2, CALM1, CALM3, CALML3, CALR, CALU, CAMK2A, CAMK2B, CAMK2D, CAMK2G, CAND1, CANX, CAP1, CAPG, CAPN1, CAPN2, CAPN5, CAPNS1, CAPZA1, CAPZA2, CAPZB, CASQ1, CAST, CAT, CAV1, CAV2, CAVIN1, CAVIN2, CCT2, CCT3, CCT4, CCT5, CCT6A, CCT7, CCT8, CD151, CD36, CD47, CD81, CD82, CD9, CDC42, CDC42BPB, CDC42EP1, CDC42SE1, CDH1, CDH13, CDH2, CDIPT, CDS2, CEND1, CERS2, CFB, CFH, CFL1, CFL2, CHCHD3, CHCHD6, CHMP4B, CHMP6, CISD1, CKAP4, CKAP5, CKB, CKM, CLDN11, CLDN19, CLEC2L, CLIC4, CLTA, CLTB, CLTC, CMTM5, CMTM6, CNDP2, CNN2, CNN3, CNP, CNRIP1, CNTF, CNTN1, CNTN2, CNTNAP1, CNTNAP2, COL14A1, COL15A1, COL18A1, COL1A1, COL1A2, COL4A2, COL6A1, COL6A2, COMT, COPA, COPB1, COPB2, COPE, COPG1, COPG2, CORO1A, CORO1C, COX4I1, COX5A, COX5B, COX6A1, COX6B1, COX6C, COX7A2, COXFA4, CP, CPM, CPNE3, CPNE6, CPT1A, CRIP2, CRMP1, CRYAB, CS, CSNK2A1, CSRP1, CST3, CTNNA1, CTNNA3, CTNNB1, CTNND1, CTSD, CYB5A, CYB5B, CYB5R3, CYC1, CYCS, CYFIP1, CYFIP2, CYP51A1, CYRIA, CYRIB, DAAM2, DAD1, DAG1, DARS1, DBI, DCLK1, DCN, DCTN1, DCTN2, DCTN3, DCTN4, DDAH1, DDAH2, DDOST, DDT, DDX1, DDX3X, DECR1, DES, DHCR7, DHRS1, DIP2B, DLAT, DLD, DLG1, DLST, DMD, DMTN, DNAJA1, DNAJA2, DNAJC5, DNM1, DNM1L, DNM2, DNM3, DNPEP, DPEP1, DPP6, DPYSL2, DPYSL3, DPYSL4, DPYSL5, DRP2, DSCAML1, DSP, DSTN, DUSP15, DUSP3, DYNC1H1, DYNC1I1, DYNC1I2, DYNC1LI1, DYNC1LI2, DYNLL1, DYNLL2, DYNLRB1, ECH1, ECHS1, ECI1, EEF1A1, EEF1A2, EEF1B2, EEF1D, EEF1G, EEF2, EFHD2, EFNB1, EFNB3, EHD1, EHD2, EHD3, EHD4, EIF2S1, EIF3E, EIF4A1, EIF4A2, EIF4H, EIF5A, ELMO1, ELOVL1, EMC2, EML1, ENDOD1, ENO1, ENO2, ENO3, ENPP6, ENTPD2, EPB41L1, EPB41L2, EPB41L3, EPHX1, EPRS1, ERLIN2, ERMN, ERP29, ESYT1, ETF1, ETFA, ETFB, ETFDH, EXOC4, EZR, F13A1, FABP4, FABP5, FABP9, FAM177A1, FAR1, FASN, FBN1, FBXO2, FDFT1, FDPS, FERMT2, FGA, FGB, FGG, FH, FHL1, FIS1, FKBP1A, FKBP3, FLNA, FLNB, FLNC, FLOT1, FLOT2, FMNL1, FMNL2, FMR1, FN1, FN3KRP, FNDC9, FOLH1, FSCN1, FSD1, FTH1, FUT8, FXYD6, FYN, GAMT, GANAB, GAP43, GAPDH, GAPDHS, GAS7, GATM, GCLM, GDAP1, GDI1, GDI2, GET3, GFAP, GJB1, GJC3, GLG1, GLIPR2, GLOD4, GLRX3, GLS, GLTP, GLUD1, GLUL, GMFB, GNA11, GNA13, GNA14, GNAI1, GNAI2, GNAI3, GNAL, GNAO1, GNAQ, GNAS, GNAT1, GNAT2, GNAT3, GNAZ, GNB1, GNB2, GNB3, GNB4, GNB5, GNG12, GNG2, GNG3, GNG7, GOLGA7, GOT1, GOT2, GPD1, GPD1L, GPD2, GPI, GPM6A, GPM6B, GPX1, GPX3, GPX4, GPX7, GRHPR, GSK3B, GSN, GSTK1, GSTM1, GSTM2, GSTM5, GSTP1, GYPC, H1-0, H1-1, H1-2, H1-4, H1-5, H3C1, H3C2, H4C1, HACD3, HACL2, HADH, HADHA, HADHB, HAGH, HBA1, HBB, HCN2, HCN4, HDAC11, HDHD2, HDLBP, HEPACAM, HIBADH, HIBCH, HINT1, HINT3, HK1, HK2, HMGB1, HMGCS1, HMOX2, HNRNPA2B1, HNRNPD, HNRNPK, HPCAL1, HPRT1, HRAS, HSD17B10, HSD17B11, HSD17B12, HSD17B3, HSD17B4, HSD17B7, HSP90AA1, HSP90AB1, HSP90B1, HSPA12A, HSPA12B, HSPA1A, HSPA1B, HSPA1L, HSPA2, HSPA4, HSPA4L, HSPA5, HSPA8, HSPA9, HSPB1, HSPD1, HSPE1, HSPG2, HSPH1, IDH1, IDH2, IDH3A, IDH3B, IDH3G, IDI1, IGSF8, ILK, IMMT, IMPA1, INA, INF2, IPO5, IQGAP1, IQSEC1, ISLR, ISOC1, IST1, ITGA6, ITGAV, ITGB1, ITGB4, ITPR3, JAM3, JUP, KCNA1, KCNA2, KCNA3, KCNAB2, KCNC3, KCNJ10, KGD4, KIF15, KIF21A, KIF2A, KIF5A, KIF5B, KIF5C, KIT, KLC1, KLC2, KNG1, KPNA4, KPNB1, KRAS, KRT1, KRT10, KRT14, KRT15, KRT16, KRT17, KRT2, KRT20, KRT222, KRT5, KRT6A, KRT6B, KRT71, KRT73, KRT74, KRT75, KRT76, KRT77, KRT8, LAMA2, LAMA4, LAMB1, LAMB2, LAMC1, LAMP1, LAMP2, LANCL1, LANCL2, LAP3, LASP1, LCP1, LDAH, LDHA, LDHB, LDHC, LETM1, LGALS1, LGI1, LGI2, LGI3, LIMCH1, LIN7C, LLGL1, LMAN2, LMNA, LPP, LRRC57, LRRC59, LRRN1, LSAMP, LSMEM1, LSS, LUM, LUZP1, LXN, LY6H, LYNX1, LYPLA2, M6PR, MACROD1, MAG, MAL, MANF, MAOA, MAP1A, MAP1B, MAP1LC3A, MAP1LC3B, MAP2, MAP2K1, MAP2K4, MAP4, MAP6, MAP6D1, MAP7D2, MAPK1, MAPK3, MAPRE1, MAPRE2, MAPRE3, MAPT, MARCKS, MARCKSL1, MAT2A, MBLAC2, MBP, MCAM, MCTS1, MCTS2, MDH1, MDH2, MDP1, ME1, MGLL, MGST3, MICAL1, MIF, MLEC, MME, MOBP, MOG, MPC1, MPC2, MPP2, MPST, MPZ, MRC1, MRRF, MSN, MT-ATP8, MT-CO1, MT-CO2, MTARC2, MTCH2, MTCL2, MTHFD1, MTMR2, MVK, MYADM, MYH10, MYH11, MYH14, MYH9, MYL1, MYL12B, MYL6, MYL9, MYO18A, MYO1B, MYO1C, MYO1D, MYO5A, MYO6, NAGA, NAP1L1, NAP1L4, NAPA, NAPB, NAPEPLD, NAPG, NARS1, NAXD, NCALD, NCAM1, NCAM2, NCDN, NCKAP1, NCKIPSD, NDRG1, NDRG2, NDRG4, NDUFA1, NDUFA10, NDUFA12, NDUFA13, NDUFA2, NDUFA3, NDUFA5, NDUFA6, NDUFA7, NDUFA8, NDUFA9, NDUFAF2, NDUFB1, NDUFB10, NDUFB11, NDUFB3, NDUFB4, NDUFB5, NDUFB6, NDUFB7, NDUFB8, NDUFB9, NDUFC2, NDUFS1, NDUFS2, NDUFS3, NDUFS4, NDUFS5, NDUFS6, NDUFS7, NDUFS8, NDUFV1, NDUFV2, NEDD4, NEFH, NEFL, NEFM, NEGR1, NES, NF2, NFASC, NIBAN1, NIBAN2, NID1, NID2, NIPSNAP1, NIPSNAP3B, NLGN1, NME1, NME2, NNT, NPC2, NPEPPS, NPM1, NPTN, NR1I4, NRAS, NSDHL, NSF, NTM, NUCLEOLIN, NXN, OCA2, OGDH, OGN, OLA1, OMG, OPA1, OPALIN, OSBPL1A, OSTF1, OTUB1, OXCT1, OXSR1, P4HB, PA2G4, PABPC1, PACSIN1, PACSIN2, PACSIN3, PADI2, PAFAH1B1, PAFAH1B2, PAICS, PALM, PARK7, PARVA, PC, PCBP1, PCBP2, PCMT1, PCOLCE, PCSK1N, PCYOX1, PDCD6IP, PDHA1, PDHB, PDHX, PDIA3, PDIA4, PDIA6, PDLIM5, PDP1, PDX1, PDXK, PEA15, PEBP1, PEX5L, PFKL, PFKM, PFKP, PFN1, PFN2, PGAM1, PGAM2, PGD, PGK1, PGK2, PGLS, PGM1, PGRMC1, PHB1, PHB2, PHF24, PHGDH, PICALM, PIGQ, PIP4K2A, PITPNA, PITPNB, PKM, PKP1, PLCB1, PLCD1, PLEC, PLEKHB1, PLG, PLIN1, PLIN3, PLLP, PLP1, PLS3, PMP2, POR, POSTN, PPA2, PPIA, PPIB, PPIC, PPP1CA, PPP1CB, PPP1CC, PPP1R14A, PPP2CA, PPP2CB, PPP2R1A, PPP2R1B, PPP2R2A, PPP2R5B, PPP3CA, PPP3CB, PRDX1, PRDX2, PRDX3, PRDX4, PRDX5, PRDX6, PRELP, PRKACA, PRKACB, PRKAG2, PRKAR1A, PRKCA, PRKCSH, PRND, PRNP, PRPH, PRPS1, PRRT2, PRUNE1, PRX, PRXL2A, PSAP, PSAT1, PSMA1, PSMA2, PSMA3, PSMA4, PSMA5, PSMA6, PSMA7, PSMB1, PSMB2, PSMB4, PSMB6, PSMC3, PSMC5, PSMC6, PSMD5, PSMD7, PSMD8, PSMF1, PTGES3, PTMS, PTPA, PURA, PURB, PVALB, PXN, PYGB, PYGM, QDPR, QKI, RAB10, RAB11B, RAB12, RAB13, RAB14, RAB15, RAB18, RAB1A, RAB1B, RAB21, RAB22A, RAB26, RAB2A, RAB2B, RAB30, RAB31, RAB35, RAB37, RAB39A, RAB39B, RAB3A, RAB3B, RAB3C, RAB3D, RAB43, RAB4A, RAB4B, RAB5A, RAB5B, RAB5C, RAB6A, RAB6B, RAB7A, RAB8A, RAB8B, RAC1, RAC2, RAC3, RACK1, RALA, RALB, RAN, RAP1A, RAP1B, RAP2A, RAP2B, RARS1, RASA3, RCN1, RCN3, RDH11, RDX, REEP5, RER1, RFTN1, RHOA, RHOB, RHOC, RHOG, RIDA, RNH1, RPL10, RPL10A, RPL11, RPL12, RPL13, RPL13A, RPL14, RPL15, RPL17, RPL18, RPL19, RPL21, RPL22, RPL23, RPL23A, RPL24, RPL26, RPL27, RPL27A, RPL28, RPL29, RPL3, RPL30, RPL31, RPL32, RPL35, RPL36, RPL4, RPL5, RPL6, RPL7, RPL7A, RPL8, RPL9, RPLP0, RPN1, RPN2, RPS10, RPS11, RPS13, RPS14, RPS15, RPS15A, RPS16, RPS17, RPS18, RPS19, RPS2, RPS20, RPS23, RPS24, RPS25, RPS26, RPS27A, RPS27L, RPS3, RPS3A, RPS4X, RPS5, RPS6, RPS6KA3, RPS7, RPS8, RPS9, RPSA, RRAS, RRAS2, RRBP1, RSU1, RTCB, RTKN, RTN1, RTN3, RTN4, RTRAF, RUFY3, S100A10, S100A6, S100B, SACM1L, SAMM50, SAR1A, SBDS, SBSPON, SCARB2, SCCPDH, SCN2A, SCP2, SCRN1, SDHA, SDHB, SEC22B, SEC23A, SEC31A, SEC61A1, SEC61B, SEPTIN10, SEPTIN11, SEPTIN3, SEPTIN4, SEPTIN5, SEPTIN6, SEPTIN7, SEPTIN8, SEPTIN9, SERPINB6, SERPINF1, SERPING1, SERPINH1, SET, SFN, SFT2D2, SFXN3, SGCD, SH3GL2, SIRPA, SIRT2, SKP1, SLC12A2, SLC16A1, SLC1A2, SLC1A3, SLC25A1, SLC25A10, SLC25A11, SLC25A12, SLC25A22, SLC25A24, SLC25A3, SLC25A31, SLC25A4, SLC25A5, SLC2A1, SLC2A3, SLC3A2, SLC44A1, SLC44A2, SLC6A5, SLC6A9, SLC8A2, SMCO3, SNAP23, SNAP25, SNAP91, SNCA, SNCB, SNCG, SND1, SNPH, SNTA1, SNX1, SNX2, SOD1, SOD2, SORBS1, SORD, SPARC, SPTAN1, SPTB, SPTBN1, SPTBN2, SRCIN1, SRI, SSR1, SSR3, SSR4, ST13, STEAP3, STIP1, STK39, STMN1, STOML2, STT3A, STUB1, STX12, STX1A, STX1B, STX4, STX6, STX7, STXBP1, STXBP3, STXBP5L, STXBP6, SUCLA2, SUCLG1, SULT1A1, SURF4, SUSD2, SV2A, SVIP, SYN1, SYN2, SYNCRIP, SYNJ1, SYP, SYPL1, SYT1, SYT2, SYT5, SYTL2, TAGLN, TAGLN2, TAGLN3, TALDO1, TBC1D24, TCP1, TECR, TF, TGFBI, TGM3, THY1, TIMM13, TIMM50, TJP1, TJP2, TKT, TLN1, TLN2, TM9SF3, TMED10, TMED2, TMED4, TMED9, TMOD2, TMX1, TMX3, TNR, TNS3, TOM1L2, TOMM34, TOMM40, TOMM70, TPI1, TPM3, TPPP, TPPP3, TRAP1, TRIM2, TRIM3, TSPAN15, TSPAN2, TST, TTR, TUBA1A, TUBA1B, TUBA1C, TUBA4A, TUBA8, TUBAL3, TUBB, TUBB1, TUBB2A, TUBB2B, TUBB3, TUBB4A, TUBB4B, TUBB6, TUFM, TWF2, TXNDC5, UBA1, UBB, UBE2D1, UBE2I, UBE2L3, UBE2M, UBE2N, UBE2V1, UBL3, UCHL1, UCP1, UFD1, UGP2, UGT8, UQCR10, UQCRB, UQCRC1, UQCRC2, UQCRFS1, UQCRH, UQCRQ, USP5, VAMP2, VAMP3, VAPA, VAPB, VAT1, VAT1L, VCL, VCP, VDAC1, VDAC2, VDAC3, VIM, VPS26A, VPS29, VPS35, VSNL1, VWA5A, WARS1, WDR1, YARS1, YBX1, YBX3, YKT6, YWHAB, YWHAE, YWHAG, YWHAH, YWHAQ, YWHAZ, ZC2HC1A, ZC3HAV1L
Column: TASN_A_2595945_SM8740.xlsx-presence_absence_matrix_casefol-Gene

Paper: PMC12795297
